Paper: PMC12260524
Source: Rummagene, which extracts columns of genes from supplementary tables. Genes are given as human symbols even where the study used another organism, and not in the table's order.

Column: pnas.2501111122.sapp.pdf-0-Unnamed_0
Genes (18): CCDC22 CCDC93 COMMD1 COMMD10 COMMD2 COMMD3 COMMD4 COMMD5 COMMD6 COMMD7 COMMD9 DENND10 TBC1D5 VPS26A VPS26B VPS26C VPS35 VPS35L

Column: pnas.2501111122.sapp.pdf-1-Unnamed_0
Genes (7): CCDC93 COMMD4 COMMD7 DENND10 TBC1D5 VPS26C VPS35

Column: pnas.2501111122.sapp.pdf-2-VPS35L
Genes (8): CCDC22 COMMD10 COMMD3 COMMD5 COMMD6 COMMD9 VPS26A VPS26B

Column: pnas.2501111122.sapp.pdf-3-Unnamed_0
Genes (12): CCDC93 COMMD10 COMMD4 COMMD7 DENND10 GET3 HIP1 UBL4A VPS26A VPS26B VPS26C VPS35

Column: pnas.2501111122.sapp.pdf-4-Unnamed_0
Genes (21): CCDC22 CCDC93 COMMD1 COMMD10 COMMD2 COMMD3 COMMD4 COMMD5 COMMD6 COMMD7 COMMD9 DENND10 GET3 HIP1 TBC1D5 UBL4A VPS26A VPS26B VPS26C VPS35 VPS35L
